Source: Rummagene, which extracts columns of genes from supplementary tables. Genes are given as human symbols even where the study used another organism, and not in the table's order.

Genes (21): APOE, APOC3, FABP5, HADH, ACADL, TFAM, APOB, SLC27A3, ACAT2, MTTP, APOC2, CPT1A, DGAT1, PPARA, APOC1, DGAT2, CES1, LIPC, SLC27A2, FABP1, NRF1
Column: gutjnl-74-2-s008.pdf-0-CD36

Genes (31): MDH1, PDHB, OGDH, ACO2, FH, IDH3G, SUCLA2, PCK1, ACLY, PCK2, SUCLG1, SDHB, PDK3, PDK4, IDH2, DLD, SDHD, PDK2, DLAT, SUCLG2, PDHA1, PC, SDHC, MDH2, IDH1, IDH3B, CSMD1, CLYBL, ACO1, PDK1, DLST
Column: gutjnl-74-2-s009.pdf-0-IDH3A

Genes (39): MAT2A, GCLC, GSTA3, DNMT1, SARDH, SHMT2, GGH, AMD1, MPST, GSTZ1, AHCYL2, DHFR, CBS, CHDH, CAT, MAT1A, CTH, MTRR, GSTA4, TYMS, MTFMT, ODC1, MTHFR, BHMT, SHMT1, GSTT2, GSTM5, GSTO1, SOD2, GART, MTHFS, MTAP, TCN2, GSTA5, MTR, MTHFD1L, GSTM4, AHCY, GCLM
Column: gutjnl-74-2-s009.pdf-1-ATIC

Paper: PMC11874285
